Paper: PMC10635195
Gene lists read by software from the paper's tables and supplementary files (Rummagene). Names were converted to human gene symbols, whatever the organism studied; row order is not kept.

Column: nihpp-2023.10.24.23297476v1.nxml--Ensemble_gene
Genes (50): KCNB1 HLA-DRA HYI CRYBB2 ATP23 C6orf136 PITX3 CIAO1 WDR82 ZFP57 NELFE LSM2 TNXB RPL13 MPHOSPH9 BOLA1 LY6G5B RAP1A SF3B4 PHF7 SLC39A4 TRIM39 DHX16 ADSL DESI1 NCEH1 GABBR1 ZNF165 XPNPEP3 IFT81 ZSCAN12 ECM1 CS NPIPB13 SFMBT1 DUSP7 POLR1H ARL17B CAMKK2 H2BC15 RPL12 NT5DC2 CHRNA3 HSPA1B HEPN1 SMDT1 LRRC4 ZBTB18 SHC1 DAXX
